Paper: PMC7462289
Gene lists read by software from the paper's tables and supplementary files (Rummagene). Names were converted to human gene symbols, whatever the organism studied; row order is not kept.

Column: pone.0238347.s006.docx-0-NK_Marker
Caption: Germany and stained for mass cytometry as described previously [40], using CyTOF Panel 1 (**S1 Table**)  CyTOF Panel 1.(DOCX)  Click here for additional data file
Genes (21): CD4 KLRD1 SLAMF6 CD19 KIR2DL1 TIGIT NCAM1 KIR2DS4 B3GAT1 KLRK1 KLRC2 CD14 CD33 SELL CXCR6 CD69 KLRC1 CD8A KIR2DL3 CD38 KIR2DS2
